Paper: PMC9581349
Source: Rummagene, which extracts columns of genes from supplementary tables. Genes are given as human symbols even where the study used another organism, and not in the table's order.

Column: pone.0276224.s008.docx-0-Gene_symbol
Caption: Primer sequences of genes analyzed by real-time PCR.(DOCX)  Click here for additional data file
Genes (6): ACTC1, GAPDH, ACTA2, MEF2C, F8, ETS1
